Paper: PMC10240159
Gene lists read by software from the paper's tables and supplementary files (Rummagene). Names were converted to human gene symbols, whatever the organism studied; row order is not kept.

Column: TJH-40-101.pdf-8-Unnamed_1
Genes (42): PTPRU, PCDHGC5, OR1F1, RAPSN, CLPTM1, OPTC, PCDHGC4, KCNN1, FBLN1, GSKIP, MAPK3, LMX1B, KCNJ11, ZYX, ZIM2, CST2, IGSF8, PYCR2, C11orf68, SCN2B, B3GALT4, CRTC1, ITIH4, NR5A1, KDF1, TAAR5, ADRA2A, WNK4, REG1B, KIR2DL3, PDZD4, MAZ, RNF26, ALPP, COL4A1, AGRN, RFX1, RIN3, FIBCD1, AP1M2, MTFP1, RENBP

Column: TJH-40-101.pdf-9-Supplementary_Table_S2_Con
Genes (45): XPNPEP3, LMBR1L, RGS20, SPRR2D, VSTM2L, MEGF6, COL16A1, COPE, APLN, RHOG, ARHGAP33, SPRR1B, SHISA5, BICRA, CACNA1F, MROH6, SGTA, HDAC10, RNF151, ZFR, FTCD, MCOLN1, ITGBL1, ITPRIPL1, CYP11B1, SPRR2A, SNCB, IKBKG, TTC22, CHAC1, GNAT1, SFTPB, KIFC3, TNFRSF12A, RIC8B, PDK2, CNOT3, CYP4A11, PI15, ANKDD1A, SATB1, ADRM1, ARSA, SYDE1, RNF128

Column: TJH-40-101.pdf-9-Unnamed_1
Genes (45): ADAM29, ECE2, TCIM, TNN, DLK1, CABIN1, LDB1, PNMA8B, RBM4, SDS, EPB41, SLC30A3, RALGAPA1, CACNA1A, EEF1AKMT2, GALNT17, ACTN4, CARM1, FOSL2, RCN3, EIF3K, H1-7, BCL2L2, MAPK8IP2, ELFN2, ZDHHC1, DNAJA2, SLC4A2, RAC2, ATP1B4, GMEB2, IL22RA1, CSF2RB, CDH23, TUB, NPBWR2, NINJ1, ADAM33, MCF2L, PTMS, REG1A, RGL1, TRMT61A, GHSR, DYNC2LI1

Column: TJH-40-101.pdf-12-Supplementary_Ta
Genes (18): SFTPB, THY1, TRIB1, SYDE1, RHOG, TFAP2B, RGS20, REG1A, RGS7, SLC2A4, MCF2L, PAX8, MAPK11, RRAS, RBM4, RIC8B, RAC2, MVD
